Paper: PMC12255023
Source: Rummagene, which extracts columns of genes from supplementary tables. Genes are given as human symbols even where the study used another organism, and not in the table's order.

Column: 12931_2025_3284_MOESM2_ESM.docx-0-Summary_of_antibodies_fluorochromes_used_in_this_study_1
Genes (6): CD4 PTPRC CD14 CEACAM8 CD8A ITGA2B
